Paper: PMC13524326
Gene lists read by software from the paper's tables and supplementary files (Rummagene). Names were converted to human gene symbols, whatever the organism studied; row order is not kept.

Column: aab-68-703-2025-supplement.pdf-2-Unnamed_0
Genes (21): MAPK1 PPARG MAPK8 SCD AKT1 JAK2 FASN ACACA STAT5B CDK4 CSN2 PRL CSN3 CCNE1 EIF4E SREBF1 CDK2 PRLR CCND1 STAT5A RPS6KB1
